Paper: PMC11480495
Source: Rummagene, which extracts columns of genes from supplementary tables. Genes are given as human symbols even where the study used another organism, and not in the table's order.

Column: 41598_2024_75586_MOESM10_ESM.xlsx-ورقة1-gene
Genes (13): AMER3, TRIM59, ZNF518B, ABHD14A, ARHGEF33, PCBP4, CCND3, ACKR1, ABHD14B, FHL2, ABHD14A-ACY1, ELOVL2, CRACDL
